Paper: PMC9939518
Gene lists read by software from the paper's tables and supplementary files (Rummagene). Names were converted to human gene symbols, whatever the organism studied; row order is not kept.

Column: Table1.docx-0-Genes
Caption: Click here for additional data file
Genes (27): GADD45B TNFRSF10B CD274 POU5F1 FOXA2 ANXA1 MCM4 SFN THY1 MCM5 NT5E SERPINE1 TRIM28 ADAMTSL4 SMN1 FOXL2 CAPN2 PHLDA3 GADD45A ZMAT3 DGKA APEX1 PAX6 IDO1 ACTB CD44 SYNCRIP
